Paper: PMC6522017
Gene lists read by software from the paper's tables and supplementary files (Rummagene). Names were converted to human gene symbols, whatever the organism studied; row order is not kept.

Column: pone.0215932.s001.xlsx-Sheet1-Locus_Symbol
Caption: the exons of the OTOF gene (NM_194248, NM_194323) reported to cause non-syndromic hearing loss (**S1 Table**)  68 deafness-causative genes.(XLSX)  Click here for additional data file
Genes (44): CABP2 CCDC50 CIB2 CLDN14 COL4A6 CRYM DIABLO DIAPH1 ESPN EYA4 GPSM2 GRHL2 GRXCR1 GSDME HGF ILDR1 KARS1 LOXHD1 LRTOMT MARVELD2 MSRB3 MYH14 MYH9 MYO15A MYO1A MYO3A OTOA OTOF PJVK PNPT1 POU3F4 POU4F3 PRPS1 PTPRQ RDX SERPINB6 SLC17A8 SLC26A5 SMPX STRC TJP2 TPRN TRIOBP USH2A

Column: pone.0215932.s001.xlsx-Sheet1-Gene_Symbol
Caption: the exons of the OTOF gene (NM_194248, NM_194323) reported to cause non-syndromic hearing loss (**S1 Table**)  68 deafness-causative genes.(XLSX)  Click here for additional data file
Genes (67): ACTG1 CABP2 CCDC50 CDH23 CEACAM16 CIB2 CLDN14 COCH COL11A2 COL4A6 CRYM DIABLO DIAPH1 ESPN ESRRB EYA4 GIPC3 GJB2 GJB3 GJB6 GPSM2 GRHL2 GRXCR1 GSDME HGF ILDR1 KARS1 KCNQ4 LHFPL5 LOXHD1 LRTOMT MARVELD2 MSRB3 MYH14 MYH9 MYO15A MYO1A MYO3A MYO6 MYO7A OTOA OTOF PCDH15 PJVK PNPT1 POU3F4 POU4F3 PRPS1 PTPRQ RDX SERPINB6 SLC17A8 SLC26A4 SLC26A5 SMPX STRC TECTA TJP2 TMC1 TMIE TMPRSS3 TPRN TRIOBP USH1C USH2A WFS1 WHRN
